Source: Rummagene, which extracts columns of genes from supplementary tables. Genes are given as human symbols even where the study used another organism, and not in the table's order.

Genes (15): BCOR CCNE1 CDH1 EGFR EPHB1 IKZF1 KMT2D NFE2L2 PARP1 PDGFRA RB1 SPTA1 STK24 TOP1 TP53
Column: atm-10-02-115.nxml--Mutation

Paper: PMC8848416
